Gene lists read by software from the paper's tables and supplementary files (Rummagene). Names were converted to human gene symbols, whatever the organism studied; row order is not kept.

Genes (6): ATF4, ATF5, BBC3, DDIT3, SOD1, ULK1
Column: life-15-00095.nxml-Table_1-Genes

Paper: PMC11766699
